Source: Rummagene, which extracts columns of genes from supplementary tables. Genes are given as human symbols even where the study used another organism, and not in the table's order.

Genes (11): ALDH9A1, FABP3, LIPE, PPARG, ACADS, FASN, CPT1A, BCKDHB, HADH, RXRG, ACACA
Column: 12864_2024_Article_11161.nxml-Table_2-Gene_name

Paper: PMC11686854
